Paper: PMC12898791
Source: Rummagene, which extracts columns of genes from supplementary tables. Genes are given as human symbols even where the study used another organism, and not in the table's order.

Column: ijms-27-01360.nxml-Table_3-Gene_Name
Genes (5): TACR1, GRIN2B, MPO, ACACB, SOST

Column: ijms-27-01360.nxml-Table_4-Gene
Genes (6): MPO, TACR1, SOST, GAPDH, ACACB, GRIN2B
